Gene lists read by software from the paper's tables and supplementary files (Rummagene). Names were converted to human gene symbols, whatever the organism studied; row order is not kept.

Genes (21): ADGRL3 ADRA2A AKT1 ANKK1 BDNF COMT DBH DRD1 DRD2 DRD3 DRD4 GRIN2B GRM7 MAOA NTF3 SLC6A2 SLC6A3 SLC6A4 SNAP25 TH TPH2
Column: v1.xml-Table_1-Gene

Paper: PMC6581573
